Paper: PMC8924059
Source: Rummagene, which extracts columns of genes from supplementary tables. Genes are given as human symbols even where the study used another organism, and not in the table's order.

Column: Table_1.docx-0-Pyroptosis-related_genes
Caption: 52 pyroptosis-related genes were retrieved from previous research and literature; they are shown in **Supplementary Table S1**  Click here for additional data file
Genes (11): CHMP4B, CHMP2B, CHMP3, CASP4, BAX, BAK1, CASP1, CASP3, CHMP4A, CASP5, CHMP2A

Column: Table_1.docx-0-Pyroptosis-related_genes_1
Caption: 52 pyroptosis-related genes were retrieved from previous research and literature; they are shown in **Supplementary Table S1**  Click here for additional data file
Genes (11): CHMP6, CHMP4C, GSDME, CHMP7, GSDMD, CYCS, GZMA, GZMB, HMGB1, ELANE, IL18

Column: Table_1.docx-0-Pyroptosis-related_genes_2
Caption: 52 pyroptosis-related genes were retrieved from previous research and literature; they are shown in **Supplementary Table S1**  Click here for additional data file
Genes (10): IRF2, CASP8, AIM2, IL1B, IRF1, TP63, IL1A, CASP6, TP53, CASP9

Column: Table_1.docx-0-Pyroptosis-related_genes_3
Caption: 52 pyroptosis-related genes were retrieved from previous research and literature; they are shown in **Supplementary Table S1**  Click here for additional data file
Genes (10): GPX4, NLRP1, NLRP2, IL6, GSDMA, GSDMB, GSDMC, NLRP6, NLRC4, NLRP3

Column: Table_1.docx-0-Pyroptosis-related_genes_4
Caption: 52 pyroptosis-related genes were retrieved from previous research and literature; they are shown in **Supplementary Table S1**  Click here for additional data file
Genes (10): PYCARD, TNF, PLCG1, PJVK, PRKACA, NLRP7, SCAF11, TIRAP, NOD1, NOD2
